Paper: PMC5652815
Gene lists read by software from the paper's tables and supplementary files (Rummagene). Names were converted to human gene symbols, whatever the organism studied; row order is not kept.

Column: oncotarget-08-77783-s002.docx-0-Gene
Caption: patients with GC from China, Japan, Korea, Iran, Thailand, Chile, Greece, Russia, and Singapore. **Supplementary Table 1**
Genes (38): VAV3 DLEC1 BCL6B UCHL1 SFRP2 SEPTIN9 SFRP1 CDH1 APC RASSF1 SEMA3B HLTF BRINP3 GSTP1 RNF180 IRX1 SLC19A3 PCDH10 OSR2 MGMT RUNX3 THBS1 TFPI2 RASSF10 FLNC CHRM2 DAPK1 MRPL28 MYLK SPART APBA2 XAF1 SOX17 WIF1 MLH1 SOCS1 PPFIA3 TIMP3

Column: oncotarget-08-77783-s003.docx-0-Gene
Caption: **Supplementary Table 2**
Genes (37): OSR2 THBS1 PPFIA3 SOX17 WIF1 SEPTIN9 XAF1 APBA2 VAV3 TFPI2 UCHL1 CHRM2 SFRP2 RUNX3 MRPL28 BRINP3 APC SEMA3B BCL6B TIMP3 PCDH10 SPART SLC19A3 IRX1 MLH1 CDH1 SFRP1 FLNC SOCS1 RNF180 RASSF10 MYLK RASSF1 DLEC1 DAPK1 HLTF MGMT
